Gene lists read by software from the paper's tables and supplementary files (Rummagene). Names were converted to human gene symbols, whatever the organism studied; row order is not kept.

Genes (11): ATG2A ATG7 BECN1 BNIP3 EP300 FAT1 KMT2D PTCH1 ULK1 ULK2 ZNF750
Column: 41598_2025_Article_11252.nxml-Table_2-Gene_symbol; 41598_2025_11252_MOESM1_ESM.docx-1-Table_S2_Overall_survival_OS_and_recurrence-free_survival_RFS_analysis_of_13_identified_variants

Genes (37): ATG10 ATG12 ATG13 ATG14 ATG16L1 ATG16L2 ATG2A ATG2B ATG3 ATG4A ATG4B ATG4C ATG4D ATG5 ATG7 ATG9A ATG9B BCL2L13 BECN1 BNIP3 BNIP3L FKBP8 FUNDC1 KEAP1 MAP1LC3A MTOR NFE2L2 PIK3C3 PIK3R4 PINK1 PRKN RPTOR SQSTM1 ULK1 ULK2 WIPI1 WIPI2
Column: 41598_2025_11252_MOESM1_ESM.docx-7-Unnamed_0; 41598_2025_11252_MOESM1_ESM.docx-7-Gene_stable_ID

Paper: PMC12263820
